Paper: PMC11984209
Source: Rummagene, which extracts columns of genes from supplementary tables. Genes are given as human symbols even where the study used another organism, and not in the table's order.

Column: 12920_2025_2137_MOESM1_ESM.docx-0-Gene
Genes (37): ALB BAG3 BRCA1 CAVIN1 CCN1 CDK18 CDKN1B CTSD DEK EPHA2 FGFR3 HIF1A HK3 HMGB1 IL1RN IL2 IRF3 ITPK1 KL MAPT MMP9 MYC NADK NOX4 PKM PLA2R1 PML PPM1D SGK1 SLC2A1 SOCS1 TCF7L2 TFAP4 TPP1 USP1 WNT16 WWP1
